Paper: PMC9200063
Source: Rummagene, which extracts columns of genes from supplementary tables. Genes are given as human symbols even where the study used another organism, and not in the table's order.

Column: DataSheet2.docx-1-Primers
Caption: Click here for additional data file
Genes (10): CCL2, CCL3, CCN2, CXCL1, CXCL2, CXCL5, CXCL8, EGFL7, GAPDH, IL6
